Paper: PMC5998821
Source: Rummagene, which extracts columns of genes from supplementary tables. Genes are given as human symbols even where the study used another organism, and not in the table's order.

Column: v1.xml-TABLE_2-Unnamed_0
Genes (75): ADRA2A, AHSG, AK1, ANPEP, APOA4, ARSJ, B3GALT5, B3GNT7, B4GALNT2, C7orf57, CA1, CAPN13, CDHR1, CHST5, CIMIP6, CKB, CLDN8, CPA6, CYP11B1, CYP2C18, CYP2C19, DRD5, ESRRG, FAM3B, FFAR4, FOXA2, GALNT5, GBP7, GCG, GLDN, HKDC1, HOXA13, HOXB13, HOXC5, HOXD13, HSD3B2, INSL5, KRT15, L1TD1, LHFPL3, LRRC43, MUC12, MUC5B, MUCL3, NLRP4, NPHS1, NPY4R, NR1H4, NWD1, NXPE1, PI3, PITX2, PKHD1, PLA2G2A, PRAC1, PRAC2, PYY, REG3A, SLC13A2, SLC14A2, SLC20A1, SLC28A2, SLC37A2, SLC60A1, SLC9A3, SLPI, SPINK5, SPON1, ST3GAL4, ST6GALNAC6, SULT1C2, TMEM72, TRPM6, WFDC2, WNT7B
